Paper: PMC8087182
Gene lists read by software from the paper's tables and supplementary files (Rummagene). Names were converted to human gene symbols, whatever the organism studied; row order is not kept.

Column: v1.xml-TABLE_1-Unnamed_7
Genes (8): FOXB1, HNF1A, PCOLCE, PRDM8, RNF213, SLC26A8, TSSK6, ZNF704
